Paper: PMC12501097 (part 2 of 5)
Gene lists read by software from the paper's tables and supplementary files (Rummagene). Names were converted to human gene symbols, whatever the organism studied; row order is not kept.

Column: 41540_2025_586_MOESM2_ESM.xlsx-MEKi-geneID
Genes (1810): ACY3, RPL22L1, SPRR2A, CELSR3, IL11RA, TBC1D9, RNF144B, PNRC1, MOCOS, B3GNT8, ANG, CREB3L2, SLC12A3, CNIH2, EIF1, TMEM229B, ETV5, TRIM61, FNDC7, TLE2, TREH, KCNA10, TLR3, ANKRD13A, CARD16, MGAT3, GSDMB, SIPA1L3, SUSD4, TRPM4, PIK3R3, FGFBP1, SERPINE1, SCML1, YAF2, C11orf71, CRIP1, RGS16, FABP5, NRXN3, TP53I11, PSG8, RND1, KRT16, DPPA4, CSF3, MYL3, HK2, EMP1, FBXW10B, SELENBP1, ARAP2, ZFP36L1, HNF1A, CLCNKB, RBP2, SMCHD1, JAKMIP2, FAM81A, DGKD, SLC25A29, EPHA8, MARCO, CDK5R2, PDZK1IP1, PINK1, ATP13A5, NOX1, ANXA8L1, PTCD2, PCYT1B, NEFL, CKB, ACSBG1, SLC23A1, AP1AR, HSD3B1, PSMB8, SULT1C4, CRELD2, NRBP2, SLAMF7, GSTA4, CLCN3, REG1A, RIN1, RAMP1, RASA4, KIF25, WNT8B, UBA7, SLC2A10, SPATA32, PAX2, SYNGR4, PDGFRL, MARCHF3, TMEM8B, TFF3, WDR36, POLR3G, RSPH1, SH2D3A, DEPP1, SLC15A3, CRYAB, EPS8, HPN, KCNA6, ASIC3, ACSM3, MAN1C1, CSPG5, SKIDA1, LVRN, KANK3, MTSS1, SP4, ALPG, MYEOV, AHNAK2, NEK3, GOT1, RASGRF1, PLAUR, INHBE, MAP7D2, GRN, MAP3K6, TRIM25, UST, TMEM253, CAB39L, EIF4EBP1, VASN, TNFRSF21, NLE1, SARDH, MAPK3, PSPH, CYP4F12, STAT2, CHPF2, SLC6A19, ADAMTS9, KIF21B, KLF6, CCDC86, OSR2, FMOD, KLHDC7A, TP53INP1, SLC4A8, MMP23B, HSPA9, PPIB, SEC16B, CADM1, UTP4, OTOG, RNASE1, RENBP, AQP11, MUC1, BTBD19, IFRD1, CFAP44, GBP1, ALS2CL, JAG2, EXTL3, CRELD1, APOH, HGSNAT, ITPR2, TMEM82, NPC2, MGST2, HBEGF, LYPD6, POF1B, MRLN, INTS12, GREP1, EDN1, PARP9, SLC44A4, ZNF704, FGFR3, FSCN2, NTF4, ELL2, HRCT1, CEP135, PLA2G4F, C19orf44, FIP1L1, CHST3, CCDC183, MITF, SLC5A10, CYP3A5, SHC3, CRB2, TTN, GJB1, SYNE1, TSPOAP1, IFITM1, POLR1B, SPIRE2, SEMA4G, TGFA, CLDN19, TXK, NBEAL2, DLG2, KATNA1, NEU3, SBSPON, ERRFI1, EVA1C, C1QTNF3, CD109, HSD11B1, FFAR4, RIGI, ECT2, TNC, SPTBN5, JAG1, SPAG1, C11orf86, NPM3, H1-4, LRATD2, TANC1, APOBEC2, B3GALT4, PRR19, RASD1, SELENOP, SPACA4, DNAAF8, TEX101, FIGNL1, TRIM24, PAWR, IER2, TMEM131L, DAB2IP, SHMT2, PHLDA1, CREB3L3, TNNT2, MOV10L1, AXL, COX6B2, RYR3, ZNF208, SLC2A9, AMN1, OLFM2, STX11, S100A10, OR2I1, JCHAIN, RNASE4, RRBP1, AQP7, PKIB, HAX1, CXCL16, NME1, PHGR1, RASIP1, CSTA, COXFA4L2, HSPA2, SDCBP2, MYH1, EVL, KIAA1217, KDELR3, MVD, SYNPO2L, CACNA1I, GPX6, SNN, MXRA8, NREP, APOL1, TEX11, INSRR, PRICKLE4, IKZF3, WFDC8, CNTN5, ZNHIT6, GCNT3, TM4SF5, TMEM163, EXOC3L2, MYL7, CKMT1B, HSPA13, WT1, KRT71, ANK2, ICAM5, SCUBE2, NHLH1, APOA2, FOXN1, EDN2, SLC34A3, GATA5, TP73, ARHGAP4, ANO8, PPP1R3D, REEP6, DDIT4, EFCAB12, C6orf141, KLHL5, PSG2, CARS1, RAB26, ATP1B1, LOC128125814, AMIGO2, ARHGAP24, IL16, EPRS1, SCML4, MYO1A, DPYSL3, NPY4R, HYAL3, FEZF1, CASTOR2, GSG1, MUC20, F10, TSPO2, PCDHGA9, PRR15L, ANO7, MYH4, PCYT2, RHEBL1, NOP16, LURAP1L, TNFAIP8, RYR2, KRT81, PARP14, APCDD1L, ARRDC4, TRIB3, MATN1, ZNF485, RASA4B, SLC26A6, H3C14, PSG5, VDR, LYRM9, TMEM139, ANXA1, LAMA1, DPEP1, AHR, SLC51A, MRTO4, SECTM1, GRPEL2, CCDC88A, SERPINB2, SEMA3F, TPRG1L, GPR161, APOA1, SKA1, TAPBPL, NCEH1, CLU, PPM1H, TUBE1, MALL, GFOD1, GAL3ST2, GATA6, MEX3B, KMT5A, LY6S, SPMIP11, XK, BPIFB1, PFDN2, PLCD1, ALDH3B1, FLNC, MX2, PPP1R3B, CLIP4, ITPRID1, CUBN, SPRED1, HID1, GRB14, EGR1, CACNG6, B3GNT7, SPON2, IL18, SOX21, GDF3, UAP1L1, GADD45A, ACSM1, PER2, PLK5, IL1RN, MPP7, SH2D6, ARHGAP27, CEP128, SDF2L1, GGT1, BPHL, PRDM16, SPATA45, NOXA1, TMEM154, SULT1A4, LAMA5, MYBPC3, TNFSF13, F5, ETS1, ALOXE3, SVOPL, ASGR1, TMEM204, CDC42EP4, MTHFD1L, PDE6A, FN1, SNX14, HYCC2, GLIS3, KCNK5, GART, SSH3, MMD, PRR9, ABHD4, TIMM44, SCLT1, ACO1, FAM114A1, PLB1, SEC14L5, ATP10B, PFKFB4, DENND6B, MAP2K6, TMEM255B, ABCD1, QPRT, ARPC1B, OAS2, TENT5A, IFIT3, CYP2E1, ISX, RHBDL2, DOCK10, ATF7IP2, ARMCX3, RTL9, ZNF280C, RAET1L, STMN3, SLITRK6, PSG6, SLC39A4, SLC7A7, ITGA2, APLF, CXCL11, IDUA, TAF1A, CCDC59, STC2, TAP1, FAM216A, ANKRD1, ADAM8, COL27A1, SIRT4, GLMP, AOPEP, EGR3, ZNF202, IFNE, CD68, ZC3H12C, SORBS2, ANO9, TIPARP, SMPD1, NIFK, SLN, KCNN1, SHF, RAB40A, CHRM1, NUFIP1, NEURL3, FGGY, ZNF699, SLCO1B3, FZD2, ADGRB1, NAF1, RAPGEF6, OTX2, ZFAND1, PLA2G2E, SERPINB8, ARHGAP29, ATF3, DYRK4, CIB4, LHFPL6, CALHM5, C1orf116, MAST3, GTF2H2C, KLF5, STOM, ZNF862, IL20RB, ATP8B2, DACT1, SLC22A11, SPINK5, TBC1D10C, NR4A1, IRAK3, ACRV1, SPNS2, ICAM4, SYNPO, CTSD, CLIC5, WDR74, TBC1D4, GPRIN2, AGBL3, SLC7A5, GLIPR2, ACSS2, GPR37L1, SLC7A11, SCFD2, CFB, IFFO2, NFATC2, TSC22D2, RNASEL, ITLN1, UMODL1, DIPK2A, EFR3B, EBF4, MYH13, BORCS6, RBM28, RASL11A, MDFI, MAFF, PARP3, GEMIN5, TJP3, RASSF4, CP, XBP1, MSLN, CAPN9, UPK3A, EDN3, GPHA2, ABCA13, DAAM2, ORAI3, KLRG1, RAB3D, AMHR2, CAPS, GPER1, EXOSC8, APOL3, HOXB9, KLK8, FAM24B, CABIN1, CLEC3A, ALDH3A1, BST1, IL21R, IFI6, PCDHGA1, TNS4, SSTR1, P4HA3, PSAT1, FBLN2, CNFN, CCDC174, FAM171A2, MICAL1, ATP7B, EPHA2, CLCNKA, BTNL8, TLDC2, IFITM2, C6orf15, EFNB3, ADM, TRABD2A, GAR1, ATF5, AMELX, CEACAM5, KDM7A, SALL4, OR9H1, C1QTNF12, CCDC102A, CASTOR1, SAV1, NNMT, MAPK12, SLC12A2, CPEB4, CD47, PTGER1, IGFL4, CYP4B1, DHRS2, KLB, TTR, ALDH1A1, EFNA2, HMGCS1, ACHE, RSL1D1, SMIM9, C3orf62, WDR43, TXNIP, GIPR, DAPP1, SLC17A7, NDUFAF4, UTP20, ITGA2B, FAM9B, RBBP8NL, SLC3A1, TMPRSS2, CST4, PHETA1, BCAS1, HSP90B1, LGALS9, APOD, VAMP5, MVP, ANKRD34A, TERT, FAM86B1, TMEM263, KRT17, UPK3BL1, ZMYND10, ABCB1, MYRFL, LRRC66, USP13, HTRA3, AFDN, KLK11, BST2, CDC42EP1, MPP1, DHX58, ZC3HAV1, SLC26A2, APBB3, SLC7A8, RIMKLB, EFNA5, FANK1, MAGED2, FZD4, GEM, CCN2, UPK2, PSD4, DLG1, UCP3, OR1D2, JDP2, SH3BGR, ENTPD2, FXYD1, IFITM3, PRSS35, ABCA1, SLC1A5, RABAC1, SCARF2, SARS1, FGFBP3, LRP1, MSMO1, ENPP7, ZEB1, OLFML1, COLEC10, MGAT4A, PLA2R1, CNPY4, KLRK1, H3C6, GBP3, TMC5, BHLHE40, CSMD2, ATP2A3, SRGAP3, ATG9B, LYPD2, SLC6A9, AKR1C3, NUDT4B, ZNF467, OASL, CAPN3, SLC16A6, TPK1, SOWAHD, SLC66A3, GTPBP2, NHERF4, FHL2, POLH, ARSA, NAPEPLD, KIFC3, PINX1, ZNF846, GPR162, ACTR3C, VWA7, IRF2, ZER1, PROM1, MMP14, FST, MIOS, C9orf152, RHOBTB2, HSPA1L, ZMYND15, EMG1, MECOM, POLR2M, FOXO4, DEGS2, KDM6B, IL32, PLA2G4E, SLCO2B1, ABCA10, FAM3B, HCST, GALNT6, ADPRM, VXN, ANXA9, MYLIP, PPAN, CDH24, EFNA1, KIFC2, TM7SF2, LIPA, IL31RA, XYLT1, FAM229A, PAX8, PPFIA4, PHYH, EFNA4, NLRP4, METTL1, GAL3ST4, TAL1, ADTRP, KLHL4, CTTNBP2, PAG1, MYH8, TMEM92, ME1, AMIGO1, KICS2, RUMY3, PTN, TCEAL9, MUCL3, SELENOM, LRG1, ANGPTL7, TMT1B, BCL2L15, BTNL3, ASAP1, PROSER2, SLC26A8, SFR1, ARL14, EGFLAM, MOGAT3, ITPRIP, GUCA2B, PIM1, VEGFA, EXOC3L1, SEMA6C, SLC40A1, UBR4, CEBPD, NUCB2, RNF141, TMEM38A, TNFRSF10B, LRRC4B, CIART, MB, PGF, CPA2, SPHK2, GPR153, EID2B, AIF1L, SMIM22, SMOX, GIMD1, ATP8A2, PSG9, ZNF80, ARL17B, STEAP1, MAN2B1, COLEC12, MFSD2A, CCNO, GSTT4, S1PR3, AKAP12, CDA, MYC, CYP4X1, APOE, UBAP1L, HSD17B14, SH2D2A, LGALS2, MMP19, CLDN9, AUNIP, TXNRD3, PYROXD1, FKBP5, RPF2, THSD4, PSG1, PIWIL3, LYRM1, EFEMP2, CSF1R, MYH15, LYAR, SLC30A10, IL17RE, RHAG, APELA, SYNGR1, CPEB1, TLR6, GRIP2, PRSS12, SPRY4, SCX, CDKN1C, DMBT1, GABRG2, UBE2L6, CRISPLD2, ALDOC, NPIPA9, ERG28, KIF26A, LONRF3, LGALS3BP, FOXP2, TCAF2, PTPN22, MSMB, TNFRSF12A, CCL28, AMPD3, GSDME, KCNJ13, DES, HSPG2, ZSCAN31, IFNB1, SLC25A34, PLA2G2F, SSTR5, IL36RN, MICAL2, SPDL1, TNFRSF25, AKNA, MXD4, ANKFN1, SIPA1L2, FHL3, POLR1A, USP53, PLCB2, MMP1, ADSS1, HIVEP2, SMIM14, SPRR2D, FSBP, PGC, SLC25A19, PNPLA7, CPPED1, NWD2, SPINK4, ATP6V0A4, KCNJ16, IGDCC4, IQSEC3, NFIL3, SYNGAP1, CKMT1A, PSG11, RUBCNL, DUSP4, ARHGEF40, EPHA4, IHH, RBCK1, SEMA5A, NID2, EXPH5, CAP2, ADAD2, S100P, CMSS1, C9orf153, ALDH1L2, ZNF583, SLCO2A1, LAD1, FNDC11, COL24A1, SLC31A2, TUBB4A, ARSF, NR2F1, PPP1R15A, AKAP5, PMAIP1, AIF1, LCN12, IFNAR2, GNG13, PRR15, KCNIP4, LRRN4, ZDHHC14, STAMBPL1, MAK16, AKR1C2, PAQR8, GFPT2, ZXDB, CSPG4, MRGPRX1, PNPLA6, ATP6V1B1, SHFL, OSBPL7, DNMT3L, SNAI3, CCN5, CHI3L1, TNNC1, E2F7, BAAT, PMEPA1, AQP3, ATP10D, OPRL1, ALOX15, KAZALD1, SH2B2, COL13A1, COL5A3, DNAH11, IGFBP2, TSPAN2, NXF3, GRK5, TRPV1, MYO7A, LAMB2, CDH15, NTN3, FOSB, ANKRD18A, C1QTNF6, C1orf167, KLHL22, PTPDC1, KLK7, FOLR1, GOLGB1, REPS2, ELOVL7, MLXIPL, CACNA1S, GAA, LAG3, TAS1R3, GNG7, ALPP, LYPD1, DDX60, SQLE, TGFBI, IRF8, CHI3L2, EGR2, FRY, SLC28A3, VTCN1, SULT1A2, FGF23, ASB1, ADCY6, NDST4, GCNT4, SLC18A2, TMC4, CFAP263, TMT1A, GPAT3, ADAMTS6, MKRN2OS, PSMB9, NRCAM, RNF224, NOC3L, CAPN5, ANXA6, MEGF8, NTM, ACKR2, CASQ1, HMOX1, XPNPEP2, CUL7, HSD3B7, MNMIP1, OAT, SAMD9, COL20A1, CRYBB3, IL1R1, SEZ6L2, HYAL1, NKD1, SPTB, DLX2, SKAP1, KCNQ1, PRAP1, RCN3, PRRG2, VSIG2, CTIF, ERN1, TRIM34, NIPSNAP1, APOL6, CTU2, ZBTB7C, GLTPD2, MACROH2A2, KATNB1, ETV1, RGN, RSL24D1, LGI4, GLB1L2, SYNE4, SDE2, RNF213, TMEM200A, CAPN8, SERPINI1, STEAP2, SH2D3C, KLK5, PDPN, LZTS1, CXCL9, LYPD3, ERMN, SACK1A, FLOT1, TIMM9, LPAR5, H3-7, MATN2, FCAMR, DKK1, IL10, SLC27A1, FMO5, SHC2, SCNN1A, CEACAM18, SULT2A1, PRDM1, OLAH, LSS, RP9, NMUR2, SMIM24, SLC9A7, BCAT1, KIF12, ZBED2, DCP1A, BNIPL, EIF5A2, SLC22A13, TGFBR2, SLC38A1, RASGRF2, SHANK2, ENGASE, GUCA2A, LRRC49, LDLRAD2, SPDEF, BTN3A3, APOA5, KIAA0040, GLUL, LCA5, SRFBP1, MICALL2, HCAR3, IZUMO1, ASNS, ACP3, KLHL3, RHPN1, SYTL2, DUOX2, FCMR, RBMS2, ZNF460, ZNF608, FKBP7, NR5A2, AIRIM, TXNRD1, TNFSF10, GDF15, MAGED1, SEMA4A, DSG4, IGF2, ATP13A4, NBPF10, ENOX1, PIWIL1, TNNT1, PARP10, WNT2B, INPP4B, BTN3A1, FCGR2A, HSPB8, DUSP6, TTC6, ITLN2, NHS, DDX21, IKZF2, CHAC1, PSG4, ARID5B, AEN, PLA2G2A, PIWIL2, NYAP2, DPYSL2, PATL2, AOC1, IGF1, USH1C, CDH2, PCSK4, LEAP2, UBALD2, SYTL5, WNK3, ZSCAN12, SIT1, HSD3B2, LRRC3, ARL11, POM121L2, BMF, TCN2, CRAT, SAMD4A, MBOAT4, ID2, PELI3, SLAMF9, PDCD4, PKIG, SCN4A, RGS8, PTAFR, BNIP5, TMPRSS4, LMTK3, CERCAM, TRIM45, ENDOD1, INPP1, GNA15, ESPN, CCND1, TMEM37, PRODH, LIME1, H1-0, STK40, ZBTB21, AK7, NCKAP5, TM4SF4, CD22, GIP, ERVW-1, UNC5CL, BCAM, KBTBD8, EIF2AK3, CCDC50, SLC29A3, ARHGEF2, LTBP2, SPATA17, WBP1, LMTK1, PWWP3B, KRT14, ZNF577, MON1A, HEPH, GP1BA, SPRR2F, SKOR1, SLC7A2, TLR4, SLC19A3, PDE9A, TMEM132A, LRCH1, SLC16A8, MGST3, RASGEF1B, KCNC3, POLN, CA11, TAPBP, PAQR6, OTOA, NGEF, BDH2, ST3GAL5, USP27X, TTLL11, OAS1, HPX, PIK3CD, MANF, UPK3B, SLC4A11, VSNL1, SAMD11, DIO1, SLC67A1, TMEM53, GRIA3, CCDC80, SPTBN4, CFAP61, BANF2, ENTREP1, NFE2, MTARC2, GRIN1, HS1BP3, C1QL1, SPTLC3, DNAH6, TSPAN1, LETM2, MMAA, YPEL2, NUDT4, IFIT1, PCDHGB3, DHRS3, CPNE4, ZNF48, CERS4, TNFRSF8, NCF2, SIGLEC6, SORD, PROC, HERC6, SULT1A1, CXCL10, SMPDL3A, MYLK4, FUT7, RASGRP3, HCAR2, DNAJC4, MOGAT2, FUCA1, GRM2, MOV10, MEIS3, ALCAM, MEGF6, ATP8A1, STPG3, D2HGDH, ZFP36L2, PRR36, PREX2, SARM1, SLC22A14, GSTA1, CCNB3, TIAM1, DCLRE1A, HAP1, PIK3IP1, CFI, MECP2, HRH1, IQSEC2, ADRB1, KCNH3, TTC39A, STARD5, ZNF511-PRAP1, BIN2, CDCA7, CLRN3, PLAT, ZNF77, PLAC9, CCDC194, S100A4, CA3, SUSD2, VGLL1, LDLR, NICN1, DUOXA1, CA14, CBLN3, SMARCD3, SMTNL1, EIF5, SRMS, RNF186, PLPP3, ZNF598, WIPI1, NPC1L1, ADGRA2, P2RY6, SEC31B, RHBDD1, PLXNA4, IFT172, CFLAR, EYS, SOWAHC, CAMK2B, CBFB, AKAP4, GALNS, UBASH3B, GLIPR1, COL7A1, SIGLEC12, PSG7, DDO, SLC22A5, SACK1E, DDIT3, TRPM6, STPG1, GADD45B, MAP2, CCK, TES, MTHFD2, GLDC, DENND2B, HOXB8, RRP12, PBX4, IFI35, CHST9, DKK3, DENND2A, CTSK, SLC5A2, RETREG1, SPMIP1, ZG16, MYOM1, GAS6, SYCP2, PSCA, ADAM21, BCO1, MSRB2, SELPLG, ZNF697, NAMPT, METTL4, PMEL, ANKRD36C, SH2B3, WTIP, SPATA20, IRF9, CMPK2, MRAP2, DUOXA2, CXCL8, RASGRP1, BTN3A2, TP53INP2, PPP1R14D, PANX2, CRYL1, HS3ST3B1, CD83, MTMR11, ZACN, NR1D1, EEIG2, UPP1, GJB4, IGSF9, TUBA1A, PTGDR2, TAC3, GTPBP4, P2RY2, C17orf75, KLF3, DAG1, C9orf50, CXCR2, BNIP2, KRT36, YARS1, CCNG2, THAP8, ZDHHC1, C7orf78, YPEL3, LOXL2, FUT2, ZNF711, NEDD9, STS, FAM241A, HABP2, UPB1, FXYD3, LPIN2, PSG3, CHRNA9, PNPT1, SLC1A4, GREB1, NLRP12, SMPX, SLC9C2, TRIM67, ZNRF3, SLC5A12, PVR, CD82, PGM1, PAGE4, MFAP2, PRSS23, CCDC170, ADGRG7, CXCR6, DOCK8, FOSL1, PUM3, CYB5D2, NME7, NOCT, DECR1, EDNRB, PBXIP1, CNKSR3, FAM135A, HRC, AMOT, AFAP1L2, PAGE1, IFI27, MOB3C, CEBPG, CREB5, RHOBTB1, FOXA1, QRICH2, DACT2, HAO2, KLF4, ZCCHC24, PRLR, LHPP, EGFR, IFIH1, TOMM20L, CHMP4C, ZSWIM5, AKR1D1, RUNX2, UQCC6, MLPH, PRKCG, CALML4, LMF1, POLR3D, KLF10, HAPLN3, PLEKHA4, ERLN, RARRES2, MYH2, GALM, FOS, GPR3, MAP1LC3B, GSN, COL12A1, GM2A, DNAJB5, ADGRG6, BTD, FA2H, APBB1IP, IL12A, AGPAT4, PLK3, PLEKHS1, PLPPR2, TAS2R1, CACFD1, CLIC3, CNTNAP3B, EBNA1BP2, SEC24D, SLC26A9, SLC39A14, BBOF1, EXTL1, FGF21, FCGRT, PRKAB2, FGF1, SLC38A2, FAM234A, ACCS, RNF138, VRTN, SH3BP5, OLFML3, PRSS1, BICD1, SH3BGRL, PALS2, NAV2, REPS1, CMTR2, SOX12, GGT6, SMTNL2, PIN4, GPT, TNFSF15, SH3PXD2B, CTSS, IRS1, RIMS3, POMT1, PDZK1, ACTBL2, SLC9A4, NOP2, SHB, CALR, GARS1, PHLDB2, ARHGEF17, IGFL1, CSRNP1, ABCG2, KIF26B, PLEKHB1, BEST1, HSD17B11, CD7, IDO1, TNFRSF10A, MAST4, DUSP1, ZFAND2A, PKDCC, CCN1, LYZ, SLC10A1, IDH2, KREMEN2, PORCN, PLAAT4, XPOT, OTUD1, COX7A1, USP54, S100A9, JUNB, STARD9, RAB8B, SAMD5, CD300LF, SLC25A1, WNK2, BMP5, SLC7A1, SPOCD1, PTGES, SIM2, ESRRG, GDA, ATOSB, RABEPK, EID3, MAPK8IP2, TCL1B, SGK1, SLC29A1, CAT, CILP2, TMEM178A, MARCHF10, ZRSR2, GRAMD1B, PFAS, ZFP2, MET, THBS3, PIGZ, HGFAC, GDPD3, CTH, ODAM, GSTA2, EPSTI1, FDFT1, CDH17, SERPIND1, APAF1, SERPINA3, CGB7, LRRC26, PYGL, LDHD, TCF4, TRAPPC6A, ENTPD8, DRC12, XAF1, H1-10, APOC3, FOLR3, VWA5A, WDR38, CAV1, ABCA5, OR10K1, TMEM156, ETV4, YBX3, H4C5, TROAP, DYNLT3, CDCA7L, EPOR, GSTM4, CLDN2, POLR1G, FAM151A, ABAT, PAPLN, SPRED2, LOC728743, ST3GAL6, TRIM63, ISYNA1, PTPN12, ALPI, DNAH1, MYL5, TMEM268, FOXO6, LIPC, YRDC, RHBDL3, CFAP97, EFNA3, TMEM50B, FARSB, SPX, CEBPB, SSC4D, FOXD2, APOBEC3G, FUT1, TMOD1, RNF152, RUMY4, MYL4, SLC22A17, BOD1, MAP1LC3B2, EXOSC5, RIOK1, CDH11, PDIA4, PDLIM5, LGALS12, EDAR, APLP1, SLC2A1

Column: 41540_2025_586_MOESM2_ESM.xlsx-MEKi-geneSymbol
Genes (1907): DIPK2A, SLC38A2, XK, HLA-DMA, BDH2, CYB5D2, RASGRP3, SMTNL2, SCML1, GAL3ST4, ZNF460, CYP4F12, PFDN2, ZNF583, RASGRF2, USP53, MYC, ATP7B, CDC42EP4, ERLN, NCEH1, SKIDA1, CD22, ETV5, FCGR2A, PSG9, KCNN1, SHFL, S1PR3, CABIN1, NUDT4, HEPH, RSPH1, BNIP2, TAPBP, SAMD5, CSTA, DAPP1, DNAH6, TCAF2, SLC2A10, MTHFD2, HCAR3, CXCL16, SERPINI1, AKAP12, NRBP2, SCX, PYROXD1, SLC2A9, C1orf167, MAP3K6, SLC15A3, NRCAM, SLC39A14, SH2B3, EYS, NPC2, SMOX, IFITM3, NFATC2, KDELR3, MAP2, MOGAT2, KLRG1, IKZF3, SKAP1, ATP13A4, NEU1, PRSS23, IL10, SLC5A10, EFNA2, KBTBD8, UBAP1L, POLN, SFTA2, SORD, LIPA, BTN3A3, LCA5, CACNA1I, CDK5R2, KDM6B, SLC7A5, HAP1, SH3BGR, KIF25, CXCR2, KCNA6, GART, TMEM139, GUCA2B, CEBPD, POMT1, CFAP44, MET, CREB3L3, KATNA1, SLC22A13, HPN, KCNJ13, SERPIND1, CNKSR3, TRABD2A, AKR1C2, COL5A3, MAP1LC3B, VSIG2, FRY, FOSB, SEC31B, PAQR8, FUT1, CAPN5, IL1RN, IL32, PAX8, KLHL5, TMEM268, EFNB3, STX11, CLCN3, AOC1, ZMYND15, SLC5A12, SCN4A, SPINK4, EDN2, BTNL3, ARHGAP4, SLITRK6, ABCB1, AP1AR, TRPM6, CA3, C16orf46, NEU4, APOL1, ITGA9, GGT1, MDFI, SEMA3F, LGALS4, ZNRF3, HYCC2, PPIB, GPR37L1, EEIG2, MUC1, ANK2, ANO9, GP1BA, TIAM1, RNF39, SLC12A2, DNMT3L, NR5A2, MAGED2, MYH2, YARS1, KRT81, MAP7D2, PER2, SLN, CASTOR1, MVP, IL16, EXOSC5, ATF5, HSPG2, ATP8A1, NOCT, DHRS3, MAST4, GSG1, FLOT1, FGGY, LAMA5, PFKFB4, C1GALT1C1, TOMM20L, CLRN3, ESRRG, PHYH, ARHGAP27, ZSCAN12, RTL9, SPMIP11, EIF1, UBR4, MYLK4, WDR74, PLB1, HSPB8, KLK11, ATP1B1, SULT1A1, BTD, BCL2L14, CXCL8, ODAM, IFITM1, CASTOR2, PROSER2, TM7SF2, PCDHB10, SEC24D, PDIA4, SPRR2A, FAM81A, GFPT2, B3GNT7, CCDC80, HGFAC, ENTPD2, DPPA4, IL31RA, KLHL22, MEX3B, HSPA9, EXPH5, STAMBPL1, SLC25A34, GLB1L2, OAS2, OASL, TGFBR2, PLPP3, NYAP2, PRSS1, LYAR, SESN2, LIPC, FAM229A, SPTBN5, ACSM1, IGF2, LY6S, SLC40A1, RRP12, RBM28, D2HGDH, DRD4, IRF9, ERVW-1, TNFAIP8, CKB, ETS1, ADCY6, COL12A1, SLC7A2, EXTL1, LPCAT1, ABCG2, SAV1, HAO2, ZSCAN31, RHBDL2, C1orf116, KLHL3, HGSNAT, SBSPON, TMPRSS2, GPRIN2, SEC16B, GIPR, SLC22A11, ITLN2, SLC1A4, NEU3, MYL5, CIB4, SLC4A11, NLE1, ENGASE, ALDH1A1, ACCS, FSCN2, CUBN, FGF1, B3GALT4, CAV1, RUNX2, TMEM156, PAQR6, SLC6A9, MAN2B1, TMEM229B, PNPT1, RASGEF1B, HRC, MEGF8, SMPX, IZUMO1, SLC16A6, SERPINB8, PRDM1, WNT8B, DES, TMC5, SLC2A1, ATP6V1B1, PCDHGB3, RND1, ATP10D, FN1, LRP1, ATP6V0A4, BANF2, CDC42EP1, TAPBPL, DNAH1, FOXO6, TIPARP, ATG9B, IKZF2, RPF2, HAPLN3, BST2, KDM7A, STEAP2, AKAP4, SARS1, IQSEC3, SLC26A8, FGFR3, RP9, ARRDC4, LHFPL6, SERTAD4, LDLR, SLCO2A1, MRAP2, MAN1C1, SPON2, TNNI2, CCN2, SLC23A1, H4C5, VDR, RNF152, MYH1, CRYBB3, ALOX5, APOA5, CTIF, PALM3, TPRG1L, H1-10, LGALS12, HIVEP2, CD83, PTPDC1, SGK1, S100A9, GLUL, SLC9C2, PHLDA2, BIN2, REG1A, NPIPA9, TEX101, PMEL, GFOD1, OAS1, CFAP61, ZNF77, NEK3, RHOBTB2, CPA2, CCN5, KLRK1, ADM, MSLN, TNFSF10, INSRR, CCNO, AMOT, CILP2, RGS8, HRH1, UPP1, LMTK3, COL18A1, WIPI1, TIMM44, IGFL1, CLEC3A, CDCA7, FOLR3, ZNF846, PCYT2, TCF4, EID3, STOM, FOXP2, PRR15L, MYH4, ORAI3, LVRN, ARHGEF2, GRIP2, CXCL9, LENG1, ASAP3, EPHA4, CMPK2, CAPN3, SULT1A4, GSN, ZDHHC1, ZNF577, LIME1, MOCOS, ZFP36L1, LGALS3BP, UBASH3B, VASN, CBFB, PLEKHB1, FAM216A, TREH, WT1, SNX14, PKIG, CAPN9, ELOVL7, TLR3, CPNE4, NFE2, SPRR2D, XAF1, SLC7A11, TCL1B, NPY4R, TSPAN1, PPM1H, IGF1, FAM114A1, ENTPD8, PPP1R15A, GSDMB, GLTPD2, TMEM131L, TES, KLF5, MMP1, VAMP5, LOXL2, GSTA1, FOS, CARS1, SLC2A6, ALDH3A1, SLAMF7, HSD3B7, CFB, SSTR1, JDP2, ADAMTS6, BMF, MSMB, METTL4, CSRNP1, CHRNB1, GPATCH4, WTIP, AOPEP, MALL, CXCL11, OTUD1, IFIT3, ZXDB, FST, RIMKLB, TM4SF5, ARID5B, EBNA1BP2, GLIPR2, ABCD1, PTGER1, CRYL1, CCK, BTN3A1, TTN, ZNF699, BPIFB1, RASA4B, SOX21, SVOPL, EFR3B, SLC7A1, TMEM255B, PLA2G2A, GLIS3, GCNT3, BCO1, MATN2, MMAA, ZBED2, MEGF6, PATL2, SLC9A4, CA11, GSTA2, PINX1, BICD1, APBB1IP, YBX3, SYT8, SLC25A1, ANXA6, NME7, FZD4, SH2D3A, CLDN19, STPG1, ARL17B, EIF5, ANKRD18A, SMIM24, UST, KRT16, ZFP36L2, MAGED1, FLNC, MNMIP1, SRFBP1, RNF141, MBOAT4, PCYT1B, APAF1, DEGS2, IFNL4, DENND2B, TAS2R1, GPR153, INHBE, HSD3B1, PSAT1, TRIM63, HAX1, ZACN, CLIC1, GDA, GSTT4, TLR4, TAC3, PROC, TNFRSF8, MTSS1, SLCO2B1, IFFO2, TNC, TGFA, CAPS, TRPM4, LEAP2, TMEM154, TAL1, NUFIP1, ANKRD1, STK40, CUL7, AKNA, LYPD3, DSG4, CCDC170, WNK3, FMO5, APOH, APELA, SYNGR4, PSD4, CCNB3, CRIP1, PAGE1, CD47, KRTAP2-3, HSPA1A, AIF1, TRIB3, FAM241A, TSC22D2, SARDH, ARMCX3, GCNT4, ENDOD1, BEST1, ALPI, SLC66A3, AEN, IER3, F5, DHX58, CEP135, IFI6, WFDC8, INPP4B, RETREG1, ST3GAL5, APOL6, HSD17B11, NLGN2, AHNAK2, LGALS2, ADGRG6, CNFN, PKDCC, SPHK2, DAB2IP, RYBP, RYR3, LAD1, AQP11, SYNE1, HID1, POLR1G, MYH13, SELENOP, NLRP2, C9orf153, GRIN1, ZNF711, RGS16, SPACA4, GALM, FAM86B2, CHST3, AHR, PSMB9, MICALL2, TMOD1, ADAM21, KIAA1217, GTF2H2, UTP20, CIART, MAPK12, CFLAR, SERPINA3, MOB3C, CRISPLD2, OTX2, USP27X, TM4SF4, SMIM22, KLK8, CDH15, BTNL8, DCP1A, IDUA, CNPY4, ACKR2, NAALAD2, UBE2L6, FHL3, RAB3D, ENTREP1, SOWAHC, MLXIPL, SULT1A2, CASQ1, DDX60, ATP10B, LRATD2, SAMD9, CRELD1, ANKRD13A, IDH2, ADPRM, NWD2, GSTM4, SPDL1, POLR3D, STS, CNTNAP3B, GAA, PHLDB2, TMEM50B, ARHGAP24, GBA1, GALNS, GIP, SARM1, DENND6B, SEMA4G, NOP2, HSP90B1, DENND2A, PNPLA7, RASGRF1, SELENOM, SAMD11, JAG1, MYEOV, SLC3A1, SH2D6, DOCK10, CRYAB, UQCC6, LDLRAD2, PKIB, NGEF, LPAR5, KREMEN2, MAPK8IP2, APOD, HOXB8, CLCNKA, RGN, LTBP2, IFRD1, CDH11, TUBE1, LRRC4B, KICS2, MICAL2, MFSD2A, MPP7, KIF26A, PLEKHS1, AK7, RBP2, CCDC86, LRFN1, LYPD6, EGR3, SIGLEC12, MSRB2, SOWAHD, GLIPR1, LZTS1, FUT2, HRCT1, HYAL1, WDR36, GJB1, COXFA4L2, GPX6, C1R, APOC3, BNIPL, RNF138, S100A10, CTSD, AXL, PLK3, FUCA1, ADRB1, LGI4, FGFBP1, KIF21B, CAT, KIF12, INPP1, DPYSL3, GRB14, QRICH2, CEACAM5, MOV10L1, CBLN3, SLC29A3, CD82, SACK1A, DUSP16, PRDM16, FIP1L1, TMEM163, CCND1, KATNB1, ZNF202, SLC44A4, SLC26A6, LGALS9, PSG11, GADD45B, EFNA1, GTF2H2C, CDH24, CD7, ITGA2, KLK7, EDN3, DNAJB5, CD300LF, DNAAF8, GATA5, ARHGEF40, PRR19, SPRED2, SACK1E, KLF6, MAP1LC3B2, TRIM61, POLH, AGPAT4, LPIN2, TIMM9, RNASEL, TMEM132A, REPS1, ZFAND2A, IRAK3, SLC12A3, NEDD9, SPATA32, TXK, EDAR, ERMN, METAP1D, APOBEC2, RHBDD1, TERT, SLC26A9, GPT, ATP8B2, NOXA1, LYRM9, FZD2, NIPSNAP1, CST4, RHOBTB1, GRN, MMP23B, MICAL1, GREP1, SMTNL1, HMGCS1, ZMYND10, SIPA1L3, ACSS2, STEAP1, PAK1IP1, GPR3, CYP4B1, HABP2, CACNA1S, SKOR1, P2RY2, EMP1, PRODH, PRSS12, H3C14, DLG1, ACTR3C, TLDC2, APLP1, C1QTNF12, STARD9, PARP3, KLF3, GOLGB1, MRLN, SYTL2, SORBS2, GEMIN5, MPP1, SRMS, VXN, NHERF4, EXOSC8, TSPO2, RUMY3, ZSWIM5, CCNB1IP1, EFNA5, SMARCD3, MGAT3, EDNRB, NEURL3, CLDN2, LCN12, EMG1, LURAP1L, NMUR2, SECTM1, SPATA17, SEMA4A, CCNG2, PRAP1, RENBP, TTLL11, TNS4, TRIM67, MYO7A, TCEAL9, BAAT, GLMP, NEFL, SULT2A1, ZDHHC14, SYTL5, MXRA8, PSG5, KLF10, EPSTI1, LYZ, MYRFL, BTBD19, ZRSR2, PLA2G4F, AKR1C3, ITLN1, GOLGA8N, KAZALD1, EIF5A2, NPM3, CLCNKB, NAIP, UPK2, RASIP1, ID2, AKAP5, SHMT2, POLR1B, CEBPG, SLC39A4, HSPA2, ABAT, ZCCHC24, VTCN1, ASB1, DHRS2, PIWIL3, PPP1R3D, C9orf50, ATF3, CCDC194, RBMS2, AQP7, QPRT, CHPF2, USH1C, TMEM204, SYNGR1, SH2D3C, PLAC9, RAB26, EIF4EBP1, NFATC4, RAPGEF6, ZNF208, LRCH1, REC8, ARPC1B, NAMPT, ABCA5, TRIM25, ADGRB1, RHPN1, GEM, NME1, F10, TNFRSF12A, MMP28, MYO1A, P4HA3, THSD4, REPS2, SPNS2, SNN, CCN1, NOC3L, PHETA1, PNRC1, CALHM5, JAG2, NICN1, TGFBI, MAST3, C3orf62, AMIGO2, CEP128, FARSB, LYRM1, MEIS3, MAPK3, RAB40A, DUSP1, GUCA2A, SCLT1, WNT2B, XPNPEP2, CERS4, JCHAIN, IGSF9, PCDHGA1, PORCN, PREX2, GTPBP4, HYAL3, SDF2L1, BTN3A2, REEP6, CHST9, NUDT4B, PLA2G2F, RASL11A, RARRES2, UMODL1, PLCD1, PSG7, LAMB2, FAM135A, FKBP7, IFNE, ZNF697, TNFRSF21, S100A4, TTC39A, GRIA3, AGBL3, MKRN2OS, SLC7A7, ZER1, RNF186, CACNG6, ZNF80, COL13A1, PRSS2, H1-4, BCL2L15, MAP2K6, ZNF280C, MROH6, CAPN8, LY6E, PLEKHA4, SLC34A3, DACT2, MITF, TMEM92, TUBB4A, DNAJC28, CRAT, SLC18A2, CCL15, EXOC3L1, DNAJC4, CCDC174, IFIH1, NXF3, E2F7, PSCA, SPRY4, GNG7, KIFC2, PYGL, TSPAN2, SHF, PIWIL2, IRF8, SH2B2, POM121L2, OAT, CXCL10, FBXW10B, AIRIM, CAP2, LRRC3, RUMY4, PHLDA1, FCAMR, GPAT3, CLU, HLA-F, PIK3IP1, TRIM45, PLAT, H3C6, OSR2, GSTA4, CYP4X1, KRT14, KCNA10, RASSF4, PLAUR, CXCR6, OR2I1, OR2A5, CSPG4, POLR1A, RNASE4, AMN1, EFNA4, EBF4, ALDH1L2, KLK5, AMIGO1, APOE, EGR2, RAMP1, MAFF, AFDN, MON1A, GABRG2, GBP3, SMIM9, ATOSB, AMHR2, FCGRT, EDN1, CHI3L1, TBC1D10C, ADAMTS9, TAP1, SDE2, DEPP1, SLC16A8, LAG3, CMKLR2, NR4A1, RHBDL3, NUCB2, SHANK2, ALOX15, NHS, MGST2, MGAT4A, CERCAM, DPYSL2, PCSK4, OLFML1, ATP13A5, SQLE, BCAM, GTPBP2, ABHD4, PIWIL1, NAF1, PUM3, PRKCG, SLAMF9, TMEM53, RNF224, ICAM5, SSH3, SUSD4, TAF1A, DLG2, PLCB2, SLC5A2, ANKFN1, SCARF2, VWA7, ZNF598, UPK3BL1, NTN3, NTM, SLC7A8, FXYD3, PSG1, SH3PXD2B, CSF1R, DKK3, TSPOAP1, FNDC7, CPEB1, OLFM2, COX7A1, RFLNA, KCNQ1, HCAR2, DUOXA1, YRDC, SYNPO2L, DUOX2, ASAP1, PSG8, TROAP, MUC20, CSF3, CALML4, PFAS, SSTR5, ALDH3B1, KLF4, H1-0, C11orf86, ZG16, SLC25A29, IL1R1, CCDC102A, SPTB, DNAH11, PTN, CFAP97, CYP2B6, GATA6, TNNC1, NID2, RASA4, PDPN, HOXB9, NCKAP5, MDC1, ABCA10, CLIC5, CSPG5, BTN1A1, OTOA, EVL, CTSS, MIOS, GRM2, PPAN, EID2B, GALNT6, EGFR, YAF2, GBP1, TNFRSF10B, SEC14L5, EVA1C, TNFSF13, IFI27L2, LRG1, STAT2, CTU2, ANO7, ENOX1, SH2D2A, ARHGEF17, PIN4, XYLT1, SLC6A19, SLC67A1, ARL14, FSBP, BBOF1, HS1BP3, DDX21, TNNT1, PGF, PAPLN, ANXA8L1, PSMB8, ECM2, MATN1, PCDHB16, LMF1, ADTRP, SEMA5A, ECT2, COL27A1, FGFBP3, SDCBP2, HSD11B1, STARD5, PDGFRL, PDE9A, TMPRSS4, ACO1, SULT1C4, MMP14, MLPH, RYR2, EGR1, TAS1R3, DDO, PPP1R3B, S100P, LHPP, SHC3, ADGRA2, CDH17, FDFT1, KMT5A, PLA2G2E, PTGES, HERC6, MFAP2, NHLH1, GRPEL2, KCNH3, PIK3R3, ADAMTS13, PRICKLE4, ABCC6, MANF, TP73, TNFRSF25, TMEM253, ITGA2B, SPTBN4, SPMIP1, GJB4, ARHGAP29, CCDC183, ALOXE3, PPP1R14D, IFITM2, UCP3, FAM86B1, SLC27A1, LRRC26, MYL3, ACSM3, TMT1A, UPK3A, SALL4, DDIT4, IFNL3, HSPA13, OSBPL7, IQSEC2, ACY3, ENPP7, NKD1, TTC6, ZNF48, DECR1, HS3ST3B1, WDR43, MOGAT3, VWA5A, FA2H, MB, ITPRIP, RABEPK, SPDEF, FOLR1, RASD1, HLA-DOB, MSMO1, ARAP2, MXD4, ALDOC, EIF2AK3, CP, PTPN12, ACHE, LRRC66, UPK3B, UAP1L1, CFAP263, PLK5, TRAPPC6A, PCDHB11, UTP4, MVD, PSG2, CTTNBP2, HSPA1L, PRLR, ACTBL2, CTSO, BPHL, TXNRD1, EPHA8, APOBEC3G, DMBT1, GDF3, AUNIP, TMEM38A, DKK1, PWWP3B, SYNE4, NNMT, SIRT4, C6orf141, SCFD2, CWC25, IL17RE, GPHA2, BMP5, GDPD3, RPL22L1, ICAM4, PARP14, SEZ6L2, PGC, LDHD, ZBTB7C, CHRM1, NR1D1, IFNAR2, EFNA3, SMCHD1, TMEM8B, XPOT, CD68, AMELX, MYL7, SLC51A, NPC1L1, NDST4, SERPINB2, RHEBL1, OR10K1, NOP16, CDHR5, C1QTNF3, GARS1, MTMR11, ANKRD36C, MARCHF10, MARCHF3, ABCA13, HMOX1, JUNB, CDKN1C, MECP2, SIGLEC6, SPRR2F, PBXIP1, TLE2, RBCK1, RABAC1, EGFLAM, RSL1D1, RRBP1, DUOXA2, SCML4, ME1, SLC9A7, FOXO4, CCL28, TRIM24, VSNL1, SPAG1, CALR, PIGZ, CCDC59, TCN2, NIFK, AMPD3, RBBP8NL, CREB3L2, SLC1A5, OR9H1, CRB2, IFNL1, IL21R, C19orf44, ADAM8, DOCK8, PIM1, POF1B, CADM1, GPR162, ERG28, IFNL2, SEMA6C, DCLRE1A, MTHFD1L, AIF1L, TP53INP1, FGF23, SKA1, SPINK5, AFAP1L2, RNASE1, PRR15, GGT6, DUSP6, SMPD1, CLIP4, PSG3, KLB, ALS2CL, FGF21, ANGPTL7, CTSK, FNDC11, IGFBP2, CNIH2, SLC28A3, PRSS35, FXYD1, ZNF608, APOA1, CGB7, CDH2, CPEB4, PTCD2, NOX1, EXOC3L2, HCST, JAKMIP2, HSD3B2, PTDSS2, NDUFAF4, CMSS1, STC2, TBC1D9, STMN3, RIOK1, KLHDC7A, SLC25A12, CD109, LYPD2, SMPDL3A, PANX2, ZNF511-PRAP1, NOXO1, CA14, ABCA1, BCAS1, PBX4, TMEM263, CARD16, C9orf152, IFIT1, UBALD2, VGLL1, SCUBE2, LAMA1, SELPLG, EFCAB12, GAS6, COL7A1, C6orf15, SOX12, DRC12, MYH8, RAET1L, ITPRID1, CDCA7L, ASNS, EXTL3, KRT36, EPRS1, ARSA, CELSR3, PIGW, CCDC50, IFI35, OTOG, BHLHE40, IRS1, AQP3, LTC4S, ZNHIT6, TMT1B, WBP1, GAL3ST2, GLDC, CAMK2B, TP53INP2, TNNT2, FABP5, COL24A1, CHAC1, PADI2, B3GNT8, LETM2, IHH, BCAT1, PROM1, PGM1, SHC2, SUSD2, ZC3HAV1, TNFRSF10A, SIPA1L2, ETV4, APOL3, SFR1, SLC27A3, CLSTN3, SRGAP3, CDA, SNAI3, CCDC88A, COL20A1, SHB, PDE6A, DPEP1, COX6B2, PDCD4, APLF, CEBPB, IL18, CHMP4C, ZNF704, CHRNA9, THAP8, ANG, RCN3, KIFC3, ISX, IL36RN, GRK5, USP54, DDIT3, MMD, YPEL3, HPX, VRTN, OR1D2, BORCS5, TBC1D4, SCNN1A, EPOR, DIO1, FANK1, TMEM178A, CREB5, GIMD1, APBB3, RNF144B, PAGE4, MRGPRX1, ANO8, SLCO1B3, SLC29A1, PDZK1IP1, MECOM, SLC17A7, TMEM102, KCNC3, SLC19A3, NREP, MOV10, CFI, IL20RB, TRPV1, CLDN9, ALCAM, TEX11, IGFL4, FOXD2, NCF2, ADAD2, MICA, C17orf75, ZC3H12C, PARP9, KANK3, ZFAND1, SLC25A19, FHL2, POLR3G, HSPA1B, NTF4, AKR1D1, PRKAB2, COLEC10, ACSBG1, RIMS3, PAG1, OLFML3, DYNLT3, SH3BGRL, SYNGAP1, PTPN22, LYPD1, PSG6, SPTLC3, GNG13, DACT1, SLC22A5, TPK1, SLC26A2, PLA2G4E, GDF15, NAV2, SIT1, FBLN2, ATP9B, DAG1, SMIM14, TXNRD3, NBPF10, MYH15, PAX2, IDO1, ARSF, TNFSF15, SIM2, PSPH, CKMT1B, FAM171A2, ZBTB21, HNF1A, ATF7IP2, INTS12, IL12A, HBEGF, NLRP7, CTH, RUBCNL, SPX, ACP3, ZNF862, ATP2A3, TUBA1A, FIGNL1, CKMT1A, SPIRE2, PARP10, SLC22A17, PCDHB12, RNF213, OPRL1, KCNK5, TXNIP, CYP2E1, DAAM2, ASGR1, SPOCD1, TMEM37, ESPN, CLIC3, TMEM82, MYL4, TMEM200A, SP4, MTARC2, KCNJ16, SPRED1, DAXX, NFIL3, LSS, IL11RA, TFF3, FUT7, PHGR1, FOXN1, LMNTD2, IFNB1, GREB1, MYOM1, PLAAT4, LONRF3, ZFP2, MACROH2A2, ADGRG7, XBP1, FAM234A, ALPP, FEZF1, ERRFI1, COLEC12, RSL24D1, EPHA2, MEF2B, STING1, DGKD, CYP3A5, RHAG, CEACAM18, THBS3, SYCP2, CHI3L2, CAB39L, PVR, LRRN4, METTL1, SLC30A10, ZNF467, ST3GAL6, MUCL3, ADSS1, GPER1, PLA2R1, PMAIP1, PAWR, CSMD2, RASGRP1, STPG3, PMEPA1, PRR36, CPPED1, DLL1, APOA2, SPATA20, PRRG2, ETV1, ALPG, ACRV1, IRF2, LRRC49, GCNT2, WNK2, GRAMD1B, ELL2, GSDME, SLC38A1, MMP19, PIK3CD, ASIC3, RIGI, TTR, NBEAL2, PLPPR2, OLAH, SLC22A14, VEGFA, KRT71, C1QTNF6, DLX2, FOXA1, DUSP4, UPB1, SLC10A1, CACFD1, C11orf71, MX2, LMTK1, PELI3, CNTN5, TENT5A, PINK1, POLR2M, KRT17, SERPINE1, MAK16, BOD1, FOSL1, SAMD4A, MGST3, PSG4, FAM151A, FAM24B, KIF26B, ATP8A2, TMC4, H3-7, FAM3B, IPO4, HK2, PDZK1, WDR38, ITPR2, USP13, PTGDR2, FFAR4, TP53I11, GPR161, ANXA9, PALS2, PNPLA6, FKBP5, PPFIA4, CRELD2, IGDCC4, MARCO, TLR6, SPATA45, TJP3, UBA7, ZNF485, TDO2, GNA15, PLXNA4, KLHL4, NLRP12, GAR1, CCL5, TRIM34, BNIP5, P2RY6, ZEB1, TANC1, GM2A, EPS8, YPEL2, KCNIP4, APCDD1L, GADD45A, LY6G6C, HTRA3, HSD17B14, NAPEPLD, DYRK4, MYBPC3, ARL11, SELENBP1, RAB8B, ISYNA1, ANKRD34A, UNC5CL, EFEMP2, BRSK2, SSC4D, FMOD, MRTO4, PCDHGA9, RIN1, FAM9B, ERN1, IFT172, ANXA1, IFI27, PDLIM5, SH3BP5, PTAFR, IER2, NLRP4, SLC4A8, BST1, SYNPO, FCMR, BORCS6, NRXN3, MYLIP, GOT1, SLC31A2, NR2F1, C1QL1, PRR9, CMTR2, KIAA0040
